Gene lists read by software from the paper's tables and supplementary files (Rummagene). Names were converted to human gene symbols, whatever the organism studied; row order is not kept.

Genes (392): UGT2B7, HOXA7, RBP2, OR5L2, CDYL2, SHISAL1, TTR, CLDN4, CTSZ, NELL2, LRRC75A, CRCT1, SLC30A4, GPD1, TRIM36, SLC10A2, OTC, AK4, CYP1A1, SAG, PRSS3, GLS, GCG, GDPD2, PLEKHH1, CRNN, MGAT4A, HOXB6, ACHE, ADGRF1, SLC67A1, OR7C2, HKDC1, ANXA2, TPK1, EREG, ERICH4, TM6SF2, SLC6A8, C2CD2L, DMBT1, KRT14, HEPH, BTNL8, PARM1, HOXA10, F11, SEC23A, C8G, ACY1, PTPRH, CCDC178, TEP1, ANO4, ASS1, CLDN7, IL32, SLC6A9, BTN1A1, APOA4, SULT1A4, RHOD, APOC3, VNN1, NR1I3, HOXB5, ABCG2, SYNE4, HSD17B2, FGFBP1, LSMEM1, MUC13, LRRC31, ITGA2, SI, ESPN, HOXB2, CA3, AFAP1L2, CATSPERB, GOLT1A, S100A14, SEMA6A, SHD, CYP4B1, TPMT, CCN6, PCK2, CDKN2B, FLVCR2, PON2, CDH15, SLC4A7, CLDN23, UPP1, FOXL2, PRRT2, SAA1, ABCC11, CDA, NANOS3, PADI2, TBC1D3B, SLC3A1, CEACAM3, C11orf97, APOBEC1, ANGPTL4, KRT17, MISP, TM4SF4, GDA, COXFA4L3, SAXO1, GPAT3, C4BPB, MEP1A, MAGEB1, HOXA13, ABCG5, SLC1A1, DPP4, OR10A2, TP53INP2, BPNT1, RETREG1, CLDN14, SULT4A1, MUC2, NMUR2, STARD5, ENPP3, CCL23, C17orf67, ACSL5, C1QTNF12, ACY3, SLC46A3, KLK15, MARVELD3, HOXB13, DGKA, TUBAL3, KBTBD11, AKAP19, ADH6, TRIM40, CCDC17, SHISA3, FABP1, NWD2, VIPR1, NAT2, AGPAT2, MYO15B, NPC1L1, KLK1, KRTAP4-2, CCDC181, COL5A3, TRIM15, EMB, MUC17, PMP22, PCK1, CDX2, STRADB, SERPINB6, LRATD1, GPRIN3, XDH, TMEM45B, SEMG1, LEAP2, CTH, ADGRG7, RAB30, BTNL3, F5, SULT1A1, CHP2, ETHE1, MEP1B, PDZK1, HOXB3, IL2RG, ANK2, SLC52A1, SLC23A3, CLDN3, ANTXR2, SIAE, NAT8, LRRC19, SLC6A20, C1orf115, BAIAP2L2, UGT2B28, P2RY2, LPGAT1, LUZP1, PLA2G12B, PRKACB, INSL5, SHBG, ZC3H12D, ABCC2, ADH4, PAG1, CCL14, XPNPEP2, GLTPD2, SERPINB5, ALKAL1, CTSV, KRT20, RNF186, TFAP2A, CIDEC, ENTPD8, IFNE, AGMO, EPCAM, CALML4, MS4A12, HHLA2, CES2, PYDC1, EVC, KRT12, MYO7B, TFPI, MYORG, CDHR2, ATP7B, CEACAM7, PNMA1, CIDEB, TBX10, ALDOB, OTULINL, GUCA2B, CLDN15, GBP3, CLCN2, ACSBG1, HTR1D, COL17A1, OTOP3, CRYBG2, CA1, AQP7, NXF3, NPHS2, ANO3, DSC2, ARL4A, REG4, MOGAT2, CPM, MIA2, CYP2C9, CHST5, RAB3B, PTPRB, MLIP, SLC2A2, MALL, ZNF488, IL22RA1, ECM2, SIPA1L2, SLC6A19, AQP11, SLC17A5, NEU4, A1CF, OR2T8, CLDN1, SLC7A9, SLC4A4, TFF3, SIGLEC12, SLC51A, HES2, EFNA2, MUC3A, CYP2D6, RGS2, NEB, CEACAM1, SLC30A10, CDH9, HOXB7, SSUH2, CEACAM6, STK31, GPT, JSRP1, RARRES1, OLIG3, USP2, GALC, APOA1, MUC12, FABP2, SIM2, CDSN, CNGA1, C11orf86, CYBRD1, ACE2, TBX3, SEC31B, PRAP1, PLAC1, IFITM10, PI3, SIX1, RASSF4, SLC35G1, AHCYL2, HOXB8, TEX11, BHLHE41, MTTP, GPA33, GDPD3, STARD4, SPPL2A, SYT12, BCO1, RASA4, DGAT1, HTR3D, CIB2, AOC1, ONECUT2, VCX, ACP3, SLC19A3, CAMK2N1, MLC1, DST, FUOM, ANK3, SLC5A9, CRYL1, GJA8, SLC5A1, TNNC1, APOB, GUCA2A, ATP1B3, CLRN3, SULT1A2, ALPI, ANXA13, PPP1R14D, CCDC68, PLEKHN1, NT5E, CD55, CRIP3, KLHL41, CDH3, THRB, GCNT3, OVOL1, ANPEP, ALPP, MYH7, IGSF23, CA13, MLN, AVPR1B, DHRS11, GK, GFOD1, TONSL, PRSS2, ADGRG4, NRXN2, CDHR5, S100A10, TMPRSS15, SMIM3, CPS1, HNF4G, PLAAT2, CORO2A, PTAFR
Column: mmc4.xlsx-Sheet1-LGIN-UP

Genes (369): SPANXA1, LYPD5, BTNL3, LGALS2, PPP1R14D, HS3ST2, SPATA9, ARSL, MARVELD3, A1CF, MAGEA1, CYTH3, SEMA6D, TBX3, TMT1B, XG, AGMO, TRIM36, STAMBPL1, ITGB8, FCHO1, CT45A1, ONECUT2, NANOS3, FBXO41, BANK1, SLC4A10, CHP2, C7orf57, APOC3, AOC1, GLS, ADGRG4, OR7C2, SMKR1, TRIM63, ELOVL7, ETHE1, CLDN15, REN, SNX10, GOLT1A, FABP6, IGSF23, SPAM1, TIMP4, ITLN1, ANXA9, SLC52A1, CSTL1, TNFSF13B, GALNT8, SLC7A7, ANXA13, C11orf97, MISP, GJB5, TMEM45B, OLFM4, MYB, ITLN2, HENMT1, CRIP3, CDH16, LRATD1, CNDP1, APOC2, IFITM1, ARL11, MYADML2, CCL23, MYO7B, GPC5, GPNMB, FABP7, PAQR3, TRABD2A, HOXA10, TNNI3, POU4F1, NTS, ALX1, ATP6V1C2, LRRC34, KIF2B, RIPPLY2, ADAMDEC1, CIMIP1, TM4SF4, CADPS, BHLHE41, NLRP9, SHD, CLDN7, NAT8, PI3, IFI44L, CEACAM7, KLK8, CDX2, MUC2, CAMK2N1, LHX3, CEACAM3, LOC107987020, MPP1, NAGS, HOXB7, SLC35D3, SLC10A2, SIGLEC12, LHX4, CALML4, GCNT3, BTN1A1, P2RY2, MLIP, REG4, PKDCC, APOA4, PDE10A, C2, EPSTI1, GCG, IL2RG, ZSWIM5, PITX2, SCG2, KLK15, MALL, KLK1, HOPX, CHST5, CITED1, OSR2, KRT14, HEPACAM2, MEP1B, ABCA4, ZNF750, PRSS54, ABCC2, SERPINA11, ANXA2R, DMRT2, HEPH, SOX14, KBTBD11, ABCG2, SLC7A9, CCL25, TFPI, CDHR5, MCOLN2, ADGB, NPC1L1, MS4A12, GPD1, FOXG1, FAR2, PLEKHS1, RELL2, GLTPD2, TERB1, ACE2, PROCR, HYCC1, USP2, CYP1A1, C3orf70, BAAT, HOXB13, CFAP299, DPP4, PLA2G12B, SLC27A2, ALDOB, SLC30A10, TBX22, SLC23A3, HKDC1, RBP2, DHRS11, PADI2, C1QTNF1, RBKS, CELSR3, DEFA6, SLC37A2, TLX1, PYCARD, LEAP2, PEX6, CDA, NMUR2, CFAP126, APOB, TFF3, CREB3L3, NEU4, EPHX2, SLC35G1, RNFT2, CCL15, WNK4, RGS20, VNN1, ALPI, TMEM176A, GUCA2A, CLDN4, MTTP, TRIM15, BAIAP2L2, CA1, ACP3, SACK1A, CLDN1, KHK, PON2, AKAP14, DSG3, SERPINB5, PYDC1, FABP1, MOGAT2, REEP6, KRT17, SUN3, GPRIN3, ADIRF, BMP10, SATB2, LMTK1, SLC46A3, PCSK5, MUC17, KCNS1, CES2, GPA33, TMEM176B, TMEM229A, KCNE1, SEMA6A, SLC4A7, DYNAP, C5orf52, OTUD6A, PRAP1, JPH1, PPP3R2, CLDN3, CARD14, PLAC1, DMBT1, MUC12, FABP2, FOXD2, PLA2G7, ATP6V0D2, CIB2, CT83, SLC16A2, PDZK1, BATF2, BDKRB1, SLC3A1, CDKN2A, NAT2, TUBAL3, SSUH2, SEMA5A, KLHL41, EDN3, PON3, MYOM3, OXGR1, LRRC19, C17orf67, ADH4, AKAP19, ACSBG1, CCDC200, LIPE, HOXA13, EFNA2, MAGEA9, LYPD8, INSL5, OTOP3, VIL1, C17orf78, SPMIP6, TNNC2, TM6SF2, ERICH4, ACHE, MUC13, IGF2BP3, ABCA13, ATOH1, MEP1A, HTR1D, HYAL4, MT4, PLA2R1, OTC, PPP1R1B, SLC2A2, DDC, KRT40, SLC51A, ATP1B3, RXRG, SPANXD, CPS1, CHST4, SI, RNF186, LY75, IL32, EPHB1, PNPLA1, ADH6, ADGRE1, RARRES1, XPNPEP2, OTULINL, TGM4, TINAG, CFAP157, DSC1, LRRC74B, FOLH1, OR1D2, KRT2, FLVCR2, UPK3A, CEACAM6, CLRN3, FUOM, LIPC, OVOL1, GRHL3, NR5A2, B3GNT8, SULF2, TNNC1, NOS2, AGMAT, FOXD1, MUC3A, AQP1, PCK1, IFITM3, NMNAT2, ANPEP, BTBD16, CD55, ANKRD66, CA13, ADGRG7, LCT, IL36B, SEMG1, EPCAM, CFTR, LEFTY1, CRYBG2
Column: mmc4.xlsx-Sheet1-HGIN-UP

Genes (442): KRT17, GJB2, ATOH1, EGR4, RAB3B, FAM25A, TBX3, COL17A1, STAP2, CDHR2, ABCG2, SLC35G1, IL1A, ABCA4, ACSBG1, HSPA4L, EPCAM, SERPINB7, PFKP, SLC5A9, HKDC1, MISP, CYP2D6, TNFRSF11B, AOC1, CEMIP, SPRR1B, P2RY2, PLCB3, CAMK2N1, KRT8, BHLHE41, HSD17B2, OR7C2, MME, AGMO, CNTNAP3, ANPEP, GDA, IYD, TMPRSS15, ANXA2, SOX14, NEU4, TM6SF2, SI, ADGRE1, DACH1, ABCC11, IL22RA1, FABP6, TRIM31, SLC52A1, TONSL, OAS1, S100A3, OTULINL, SDR16C5, MYORG, SHD, INHBA, MAST3, HEPACAM2, USP2, DSC2, GCNT3, SLC67A1, CEACAM7, METTL27, JPH1, KRT33A, BAIAP2L2, TPK1, PCDHB16, KRT6A, TRABD2A, SLC6A19, PLEKHG6, KRT80, A1CF, ITGB8, SIPA1L2, TPMT, LACTB2, C4BPB, TOP6BL, SESN2, GDPD3, CLDN1, LGALS4, PAPSS2, ETHE1, CEACAM3, ATP2C2, CYP1A1, ADAP1, CYP4F11, NPNT, EPPK1, HSD11B2, PCK1, GOLT1A, ACOT7, DCSTAMP, INPP1, HOXB13, MUC3A, IL32, TINAG, CPM, S100A10, ZIC5, CRYBG2, EPHA1, STRADB, ARPC1B, CDA, TFPI, PAX9, PDE5A, F12, ITGA2, OSR2, ADH6, SLC23A3, C5orf52, GLB1L2, NAT1, C8G, CES2, GSKIP, KCNF1, CEACAM6, MLC1, CDX2, MARVELD3, GPRIN3, CIDEC, MUC2, CCL23, KLHL13, EPHA2, MGAT4A, NMUR2, CHST5, CCL15, PHLDA2, ANXA1, MLIP, PKP3, CDH3, FOXC1, SLC38A1, ANTXR2, TNFRSF12A, FUOM, SLCO1B3, TRIM29, HOXA13, AGT, KLHL41, OTC, SERPINB5, M1AP, CLDN3, MYO7B, NOTCH1, PCK2, ADH4, CIB4, NT5E, EFNA2, NOS2, FLVCR2, GDPD2, TM4SF1, PLS1, CD109, MYB, SERPINB6, MEP1B, CRIP3, EFNA3, DDC, BDKRB2, SLC5A1, PCDHB9, ERICH4, PAG1, CCL3L3, SLC3A1, GPA33, FUT5, CLDN7, VDR, PRSS3, ALDOB, CDH15, PLAU, KLK10, COX6B2, DSG3, FOXD1, SEMG1, CIB2, ACE2, CD177, XPNPEP2, LILRA2, OTUB2, DHRS11, SLC4A7, C17orf67, ANGPTL4, RBP2, SLC46A3, EGR3, GCG, IL2RG, EPHB1, CHP2, TPPP, NHS, HK2, THOP1, ALPI, VNN1, SULT2B1, CLCN2, C17orf78, ZC3H12D, KRT14, SLC7A9, APOB, TFF3, LDHA, SLC6A14, TMCC3, SLC27A2, RGS2, HOXA10, MATN2, CCND2, MS4A12, MLN, GUCA2A, GFOD1, DPEP1, EPHX2, HEPH, IFNAR2, ACY1, GALNT8, KLK1, LRRC19, TRIM40, ANXA13, TUBAL3, CDKN2B, MYOF, SULT1A2, ADGRG7, BCO1, PPP1R14D, LRRC75A, WNT5A, BTN1A1, TNFRSF6B, SLC22A1, APOA4, ACP3, COL5A3, PRR15L, ADGRE2, PDZK1, UGT1A6, DGKA, SIX1, AKAP19, SSUH2, MOGAT2, LY75, ZNF488, SLC30A4, RARRES1, TMT1B, ZSWIM5, LOXL2, MTTP, ACSL5, SLC2A2, CIDEB, CNDP1, GJB4, DGAT1, GPD1, FABP1, NAT2, REG1B, AFAP1L2, GJB5, STRIP2, CRACD, CLDN4, SLC30A10, PPP1R14C, MALL, ADGRF4, CDC42EP2, BRINP3, MYO1A, SLC1A1, HTR1D, HOXB5, EDN3, KHK, SLC6A9, IMPA1, ZYG11A, ACHE, VAV3, PON2, FOSL1, LRATD1, MEP1A, ETS2, SPAM1, PCDHB14, TFAP2A, NOCT, LGR6, AGPAT2, HOXB6, SLC51A, PIK3R3, ATP1B3, SLC27A4, MUC17, CLRN3, ADGRF1, ELOVL7, SACK1A, CALML4, AHNAK2, SPRR3, WNT11, TUBB3, BDKRB1, FSD1L, ELL3, FUT3, IL11, EMB, LAMC2, PLA2G12B, SLC6A8, EXT1, CTSV, ONECUT2, SCEL, PLEKHH1, HOXA11, LMTK1, ENKUR, FABP2, SLC16A2, ATP7B, PYDC1, HOXA9, HES2, KRT6C, KBTBD11, PKDCC, PDSS1, KRT20, EREG, TRIM36, GPRIN1, GPRC5A, MUC13, BTNL3, TM4SF4, DPP4, B3GNT8, MMP3, CYP26B1, KRT7, CA1, HOXB7, HOPX, C11orf86, RNF186, UPP1, SMIM3, KLK12, CITED1, S100A16, CLDN15, LEAP2, NAT8, MACC1, OVOL1, ABHD11, GAD1, LYN, TLX1, CEACAM1, CLIC5, MAST2, FAR2, HMOX1, TEX11, REG4, MUC12, AIFM2, RDH16, SIGLEC12, TMEM45B, SUN3, CD55, MMP12, BTBD16, CD9, ABTB2, RIMKLA, RAPGEFL1, ACRBP, CDHR5, KRT16, TNNC2, TRIM15, IFITM10, ULBP2, CORO2A, APOC2, PRAP1, OTOP3, BMP1, CPS1, PCDHB10, NANOS3, HHLA2
Column: mmc4.xlsx-Sheet1-EGC-UP

Genes (327): KRT2, DSG3, PHYHIP, PPP1R14D, MARVELD3, RIN3, KBTBD11, CLRN3, RARRES1, GAS6, RNF157, BTNL8, ARPC1B, ENG, DEPDC7, BST1, DAO, PCK2, LCN15, MYRFL, EPPK1, SLC30A10, FABP1, SPANXN5, CDX2, PCK1, GGTLC1, MPP1, TIMP4, PON2, ITM2A, KLK1, HTR1D, NEK10, HEPH, XPNPEP2, PHLPP2, AQP1, HOXA13, MFSD2A, NAALADL1, ACSBG1, GGT1, NLRP6, APOBR, SLC46A3, TLDC2, SCUBE2, KIF13A, BHLHE41, NR1I2, LCT, NHSL1, LY75, EPHA1, TMEM253, PLEKHS1, TMT1B, PLA2G12B, OR56A5, CD300C, ABCA13, FLVCR2, GFOD1, CAMK2N1, KCNJ3, GUCY2C, TGM3, GDA, CIB2, BAIAP2L2, GUCA2A, GPA33, MEP1A, PLEKHG6, P2RY2, TTLL6, EREG, MNMIP1, CDH17, COL28A1, MUC5B, HOXB9, AQP7, CLCN2, MME, ASS1, CDHR2, GPRIN3, CDHR5, KLK8, SLC16A2, CTTNBP2, HMOX1, TM4SF20, PCSK5, PRR5, PLEKHG1, OR2J3, MXRA8, A1CF, ZSWIM5, PEPD, CCND2, SP6, ACE2, FAP, COL5A3, CES4A, ARSL, NR5A2, PPARGC1B, KLHL41, HOXB8, SLC17A4, HKDC1, OR2G2, TFPI, TUBAL3, SLC39A5, GLTPD2, BTNL3, LRATD1, REEP6, TMEM139, LDHA, LAMA2, CLDN1, SLC7A7, XDH, ONECUT3, SACK1A, SLC7A9, ANTXR2, NR1H4, SI, TMEM132E, CLDN7, CYP2D6, HNF4A, CYP4F2, KCNA6, MUC3A, TGM2, MUC2, NR6A1, CCL14, OTC, PTGES, SLC6A9, HOXB3, SLC25A34, ADGRG7, SLC1A1, GRINA, ACMSD, IL21, TTBK1, FAR2, SEMA6A, GPR37L1, GGTLC2, SLC35G1, RASSF4, SIGLEC12, GALNT8, NHERF1, ACP3, CDH3, NEU4, CCL15, CREB3L3, FABP2, ALDOB, OVGP1, ISX, SESN2, ENPP7, SLC27A4, NEURL3, FABP7, ABCG2, ANGPTL4, RGS2, SLC6A7, AGMAT, ANO9, SULT4A1, PCDH7, HOXA6, ACOT7, CLIC5, TMEM150B, NPNT, CNDP1, LMTK2, CYP3A4, SSUH2, SLC51A, TRIM40, C17orf78, DMBT1, ONECUT2, HAAO, MUC13, UPP1, PUS10, TOP6BL, TFRC, HOXB6, CTSZ, MISP, PARD3B, MESP1, MALRD1, ATP1B3, SLC52A1, ERAP2, FAM234A, CRYBG2, ELAPOR2, TM6SF2, TNFSF15, TNNC2, CFTR, ADH4, NR1I3, OXER1, AQP12A, GPD1, PIK3R3, DPEP1, HOXA7, PDE6C, NUAK2, SOHLH1, ANKRD40CL, PLCB3, ZNF488, SLC67A1, HES2, PDZK1, ZBP1, MEP1B, HOXB5, PITPNM2, MAST3, CITED1, DPP4, PPY, VRTN, AQP11, AQP10, CKMT1A, IDH2, HAPLN4, OVOL1, MUC17, SLCO2B1, MALL, CDX1, SLC3A1, MUC20, SLC6A8, CTSV, RHCG, VIL1, RNF186, FAM25A, SLC6A20, MYO7B, MTTP, CHST5, MOGAT3, SERPINE3, LUZP1, ANXA13, CES2, PFKFB4, ESPN, DHRS11, RBP2, LIPC, SLC5A9, ADA, PRAP1, ABCA4, MYH15, SLC5A1, NFATC3, ABCC2, CHP2, CTSA, DYSF, NAT8, TEX11, MSLN, SULT1E1, TMEM89, CYP4F3, SLC6A13, CLDN15, GRIN2D, LRRC19, SLC30A4, WNT11, HOXB13, MYOM3, GCNT3, SLC27A2, VAV3, SPINK4, APOA4, TNFRSF1B, FBXO2, SIAE, ADH6, CXCL11, FUOM, NRXN2, INPP5J, CLDN3, BCO1, SLC51B, KLK15, ACKR1, ZYG11A
Column: mmc5.xlsx-Sheet1-LGIN-UP

Genes (574): MUC2, SACK1A, FSTL4, CA1, SLC3A1, ADH6, OTOP3, INPP5J, SULF2, CDH3, DSG3, ADRB1, CTSV, OR7C2, REG4, TBX10, ALPG, THOP1, SLC35G1, TMEM253, MYB, MPP1, SI, KRT80, SP6, CDHR5, GAS2L2, MALL, IRF8, HSD11B2, WNT11, CDX2, PLA2G7, BCL2L10, MMP7, PYCARD, SLC30A3, NANOS3, DNAAF6, CEACAM6, COL28A1, SLC28A1, UPP1, TNNC2, SAA1, MME, LDHC, CNGB3, HOXC10, RIMKLA, NAGS, TMEM176B, MEP1B, H2AC7, RIPPLY3, SERPINB3, TRIM54, STRADB, PUS10, CDHR2, TTLL6, TM4SF4, SOX15, TMT1B, ZSCAN5B, RENBP, SLC46A3, CDCA3, TMEM45B, LAMA1, PCSK5, CHST5, GRIN2D, CIMIP2B, RBKS, ROPN1L, TMEM150B, IL4I1, DNAI1, AKAP19, TMC6, FABP2, PLEKHS1, KLK8, FAM81B, ODAD4, FAM234A, ANGPTL4, SLC25A15, MUC12, CCDC13, SOAT2, SYT12, NEU4, ONECUT2, SLC52A1, PRR19, SPOCD1, MNMIP1, MGAT4A, OR1E1, KCNF1, HOXA5, SEMA6A, ESPN, DNAAF11, ACOD1, WDR72, FMR1NB, H2AC8, HSD17B2, TGM2, TMEM236, KRTAP19-8, DCDC2B, KRT17, ZNF556, MYO15B, AGMAT, KDM1B, TNFRSF11A, GPR37L1, ANXA2R, APOC3, GCG, TRIM15, DACH1, XPNPEP2, DMBT1, CLDN15, VSIG10L, BDKRB2, IL10, OR5L2, INCA1, CFAP77, SERPINB6, TLCD2, RBP4, IL32, METTL27, C2orf72, HOXA6, ERICH4, ARL4A, ARMC3, ESPL1, CSAG1, AQP2, ASCL2, NRXN2, ADH4, LIF, TMEM229A, MAGEA6, MLXIPL, KREMEN2, CCL23, FAR2, SLC6A7, DGKH, APOA1, NTMT2, SLC17A4, CFAP157, DBNDD2, USH1G, ACY1, KLK7, MMP9, KIZ, NEK11, PON2, SPSB1, ITGB1BP2, USP2, CIMIP1, RIIAD1, LRRC75A, LYPD5, CNDP1, SNX8, KCNH6, SLCO2B1, TMEM82, HOXB13, CLDN7, CCN6, MYRFL, CERKL, SLC16A2, BTNL3, CNTNAP2, MAGEA4, LGALS2, CDKN2A, TMEM139, TPMT, FAM241B, C5orf58, TNNC1, TBX3, AKAP7, SLC51B, ARX, GPA33, CDYL2, CELSR3, CD55, SPEF1, FAM9A, SERPINB7, OR10J5, CLDN1, TFAP2A, PIERCE1, HOXA11, KCNJ3, PLA2G12B, TIMP4, HENMT1, MSX1, MUC17, ADGRG7, CEACAM3, TFF3, TPPP3, MS4A12, CHP2, SLC30A10, SLC15A1, PDSS1, DENND2A, SIPA1L2, PFKFB4, MFSD2A, CCL20, CAPSL, A1CF, IFITM3, SULT1E1, NMNAT2, GFER, CTSZ, LRRIQ4, MAGEA12, ATP2C2, H3C10, MTREX, AQP11, VIL1, APOA4, ANTXR2, TLDC2, NEURL3, PADI2, MORN5, PIK3R3, GPD1, TRABD2A, DHDH, ABTB2, ETHE1, MAB21L4, H2AC19, TFDP2, FABP1, HKDC1, ISX, HRCT1, MMD, KRT12, OXER1, HOXC9, REEP6, JPH1, IL2RG, ALPI, SVOPL, KRT15, TNFAIP2, MICAL3, PON3, ZIC4, SPP1, MTMR11, TTC9B, MMP12, KLK3, SLC25A34, SHOX2, VAV3, FABP6, MAGEA1, LRRC19, SLC10A2, MYO7B, E2F2, DEFA5, TTC36, FBXO41, BAAT, NR1H4, SLC26A3, BHLHE41, LSMEM1, TMEM176A, OTC, NAT8, HOXB9, ASIC5, ITLN2, PCK2, ZG16, CFAP276, GUCA2A, RNF186, CCL14, CADPS, HOXA10, SULT1A2, OSR2, NCCRP1, SLC7A7, NR1I2, FEV, MESP2, CCL18, IGSF23, ANXA9, BCO1, HMOX1, ATP1B3, SLC1A1, CDH17, CA7, B3GNT8, PHLPP2, SATB2, MACC1, S100A9, ASS1, SHD, LEFTY1, OVOL1, PI3, LRATD1, ZSWIM5, CLCN2, SAXO5, STAG3, CAMK2N1, PDXP, GLS, OTULINL, ONECUT3, RUBCNL, YBX2, CIDEB, CFAP52, IGSF6, DHRS11, P2RY2, MOGAT2, SLC4A7, IL18BP, ABHD11, MAGEA2B, KCNA6, LPGAT1, MS4A10, SLC27A2, DNAAF3, ACHE, ANXA13, KRT7, CT83, AGPAT2, ALPP, TNNI3, GBA3, SERPINB5, HOXB5, EPHX2, NEK10, GGTLC1, RRAGD, RHOBTB3, ZNF488, ANKRD40CL, PKDCC, PNMT, KLK12, ZP1, NT5E, EPPK1, KLK1, NR5A2, GUCA2B, MISP, CFAP96, FNDC11, DEFA6, CIB2, GPRIN3, ARHGAP39, NICOL1, SDS, NOS1AP, SLC51A, C6orf118, S100A10, HOXB7, PRXL2A, ADIRF, VNN1, MOGAT3, MESP1, TRIM31, PDZK1, CLCA1, PDE6A, SPMIP6, MEP1A, TTYH1, ABCC2, TUBAL3, FCHO1, GLTPD2, SLC6A19, ITLN1, CTTNBP2, S100A12, GALNT8, RASGEF1A, SALL4, EXOC3L4, RBP2, C17orf67, ACE2, NAT2, ABCG8, CSAG2, CCR1, TMEM74B, CLRN3, CRYBG2, FLVCR2, INSL5, CLDN4, ADRA2C, STARD5, SIX1, HP, GGTLC2, ABCG5, RASL11A, SPINK4, ABCG2, RARRES1, CA13, PLA2G2A, BEST4, DGAT1, TTBK1, APOB, VIPR1, C17orf78, NOS2, TINAG, IFITM1, PANK1, BMP8B, SNORC, HEPACAM2, NUAK2, SNCG, POTED, SAA2, SDIM1, KHK, GPRC5A, OLFM4, NRG1, CRIP3, PITX2, CST6, SLC7A9, SLC25A37, SSUH2, CCL15, ZYG11A, PRSS3, MARVELD3, CFTR, NR6A1, ACRBP, CXorf65, TNFSF15, MLIP, PCK1, PECR, CDH16, CHST6, CLCA4, SLC30A2, CDHR4, TFPI, CES2, LEAP2, RGS2, SLC39A5, RCOR2, TMEM200A, CITED1, MSLN, CCDC40, LMTK1, GFI1B, CEACAM18, PPP1R14D, TSNAXIP1, UFSP1, ENKUR, FADS6, CYP4F3, FOXD1, RAB36, MUC13, RHCG, MTTP, ACSBG1, NTS, HPR, ALDOB, HOXA13, CALML4, PYDC1, PRAP1, AGXT, TM4SF20, GCNT3, CPS1, CDA, CYP3A4, C2, ANPEP, MS4A15, KBTBD11, NEUROD2, TLX1, CLDN3, HEPH, IGF2BP1, EDN3, GUCY2C, TNFRSF11B, OR51E1, CDX1, GK, BAIAP2L2, KLHL41, PROS1, SLC5A9, RETREG1, CARD14, QPRT, SIGLEC12, RASSF4, GK3, FUOM, DPP4, FBXO32, SLC30A4
Column: mmc5.xlsx-Sheet1-HGIN-UP

Paper: PMC11625214 (part 2 of 2)
